Gene lists read by software from the paper's tables and supplementary files (Rummagene). Names were converted to human gene symbols, whatever the organism studied; row order is not kept.

Genes (20): ABO, AKNA, AP1B1, APOH, ARL15, ATP5F1B, BORCS5, CALCRL, CARS2, CNTN2, CUX2, DNAJC13, FAM227B, FCHO2, FRK, FUT6, GAB2, GLB1, INHBC, JAZF1
Column: DataSheet2.DOCX-9-Unnamed_1
Caption: Click here for additional data file

Genes (12): SERPINA6, SNX13, ST3GAL1, ST3GAL4, ST7L, STARD10, TBC1D9B, TCF7L1, TM6SF2, TOR1B, TTC28, ZNF638
Column: DataSheet2.DOCX-11-S1PR2
Caption: Click here for additional data file

Genes (21): ABO, AKNA, AP1B1, BPI, CACFD1, CEACAM8, CLEC4C, COL27A1, CTSG, DBN1, GAS2L1, GBGT1, MED22, MMP9, NEFH, NIPSNAP1, ORM2, PRKCA, RASL10A, SF3A1, SURF1
Column: DataSheet2.DOCX-14-Expressed_Gene
Caption: Click here for additional data file

Genes (23): ABCC3, AQP10, ARSA, ATP5F1B, BAMBI, BAZ2A, C1orf198, CA2, CD9, CDK2AP1, CLDN5, CTDSPL, CTTN, ENKUR, ESAM, FST, GRB14, H2AC11, MAP3K7CL, MAPK12, RABL2B, SCO2, SHANK3
Column: DataSheet2.DOCX-15-Unnamed_8
Caption: Click here for additional data file

Genes (25): ATP5IF1, ITGA2B, ITGB3, JAM3, MGLL, MYLK, NACA, NFIB, NRGN, PARVB, PDE5A, PPBP, PRIM1, PTGES3, RAB11A, RAB6B, RBMS2, SAMD14, SH3BGRL2, SPARC, SPOCD1, SPRYD4, TMEM158, TSPAN9, VWA7
Column: DataSheet2.DOCX-16-HIST1H2BG
Caption: Click here for additional data file

Genes (20): BAG3, BLK, BORCS5, CTSB, DNAJC8, DUSP16, ERI1, EYA3, FAM167A, INPP5F, MANSC1, MCMBP, MSRA, PHACTR4, RP1L1, RPA2, SEC23IP, SESN2, SLC35G5, SMPDL3B
Column: DataSheet2.DOCX-17-DNAJC8
Caption: Click here for additional data file

Genes (11): BACE1, CALCRL, CARS2, DSTYK, EVI5L, NAXD, NUAK2, RBBP5, TMCC2, TMEM81, XKR6
Column: DataSheet2.DOCX-18-SOX7
Caption: Click here for additional data file

Genes (18): ACAD10, ACP3, ACSS2, ATXN2, CHMP4B, DNAJC13, EDEM2, EIF2S2, EIF6, ERP29, MAPKAPK5, NAA25, NPHP3, PHETA1, RHBDD3, SH2B3, TMEM116, UBA5
Column: DataSheet2.DOCX-19-TMEM81
Caption: Click here for additional data file

Genes (14): CRLF3, EVI2A, EVI2B, GGT7, ITCH, MAP1LC3A, MMP24, MMP24OS, MYH7B, NCOA6, PIGU, PROCR, TRPC4AP, UQCC1
Column: DataSheet2.DOCX-20-GGT7
Caption: Click here for additional data file

Genes (15): CALHM6, COL10A1, DSE, FCHO2, FRK, GAB2, GALK2, INTS4, NF1, NT5DC1, OMG, RAB11FIP4, TEFM, TMEM171, TNPO1
Column: DataSheet2.DOCX-21-NF1
Caption: Click here for additional data file

Genes (15): ACOX1, CCR4, CRTAP, FBF1, GALK1, H3-3B, KCTD21, MRPL38, NARS2, NDUFC2, TRIM47, TRIM65, UNC13D, USP35, WBP2
Column: DataSheet2.DOCX-22-KCTD21
Caption: Click here for additional data file

Genes (15): AGER, ATF6B, CYP21A2, DDAH2, ERMP1, GLB1, GLDC, HLA-DOB, HLA-DQA1, HLA-DQA2, HLA-DQB1, HLA-DQB2, HLA-DRB1, HLA-DRB5, PDCD6IP
Column: DataSheet2.DOCX-23-GLB1
Caption: Click here for additional data file

Genes (13): ATP23, CREB5, EEF1AKMT3, HSPA1B, JAZF1, KCNJ2, LY6G5B, LY6G5C, NEMP1, PSMB9, SKIC2, STAT6, TAP2
Column: DataSheet2.DOCX-24-HLA-DRB6
Caption: Click here for additional data file

Genes (14): BACH1, CCT8, GRIK1, KRT1, KRT72, KRT73, KRT77, KRT79, KRT8, L3MBTL3, MAP3K7CL, SAMD3, SLC61A1, SOAT2
Column: DataSheet2.DOCX-25-ITGB7
Caption: Click here for additional data file

Genes (13): ACRBP, ADH4, ADH5, ADH6, BLK, CLDN23, CTSB, EIF4E, ERI1, FAM167A, GALNT4, MSRA, TSC22D1
Column: DataSheet2.DOCX-27-DUSP6
Caption: Click here for additional data file

Genes (20): ABLIM1, ACTN1, ANTXR2, C1QB, CACHD1, CALHM2, CAMK2D, CDHR4, CTSB, IRS1, LATS1, MFHAS1, PHYKPL, PPP2R2D, PRAG1, RP1L1, SLC35G5, SOX7, TBC1D5, XKR6
Column: DataSheet2.DOCX-28-RP11-981G7_2
Caption: Click here for additional data file

Genes (18): CD248, CD27, CLDND1, CLEC4F, CSF1R, DBNDD1, DUSP5, EDAR, FHIT, GPBAR1, GPR183, GSN, HMOX1, IFFO1, ITPRIPL2, KIF5C, LPAR5, LTBR
Column: DataSheet2.DOCX-29-CCR7
Caption: Click here for additional data file

Genes (27): ANKRD54, BAIAP2L2, CSNK1E, H1-0, LGALS2, MAFF, MMP28, MS4A7, NDUFAF5, NOL12, PAPSS2, PEA15, PHGDH, PICK1, SIDT2, SLC20A1, SLC38A11, SLC66A3, SLC7A7, TAPBPL, TNFRSF4, TPPP3, TRABD2A, TTC39C, TXK, VAMP1, YWHAH
Column: DataSheet2.DOCX-30-MAP3K4
Caption: Click here for additional data file

Genes (11): BLK, CLDN23, CTSB, ERI1, MFHAS1, MSRA, MTMR9, PLA2G6, SH3BP1, TMEM184B, TOMM22
Column: DataSheet2.DOCX-31-PLA2G6
Caption: Click here for additional data file

Genes (18): CBX1, CDK5RAP3, COPZ2, EFCAB13, HOXB2, HOXB3, HOXB4, HOXB5, HOXB7, MLYCD, NECAB2, OSGIN1, RNF146, RSPO3, SYNE1, TRPS1, UBASH3B, XKR6
Column: DataSheet2.DOCX-32-SGK223
Caption: Click here for additional data file

Genes (19): ADRB1, BICD2, CARD19, CASP7, IER3IP1, LRRC46, NFE2L1, NHLRC2, NINJ1, PNPO, RPL31, SCRN2, SKAP1, SMCO4, SNX11, SUSD3, TBKBP1, TRIM64B, WNK2
Column: DataSheet2.DOCX-33-HOXB-AS1
Caption: Click here for additional data file

Genes (15): CEBPA, FAM89B, GBP3, GPR18, GTF2B, HEPHL1, KYAT3, LRP3, MRE11, PANX1, PEPD, PIK3AP1, PKN2, PNPLA3, RBMXL1
Column: DataSheet2.DOCX-34-GPR83
Caption: Click here for additional data file

Genes (16): ANGPTL6, ARPC5, DNMT1, EIF3G, FKRP, GNG8, ICAM1, ICAM5, MKRN2, PPARG, PRKD2, RGL1, S1PR2, SAMM50, SHFL, SLC1A5
Column: DataSheet2.DOCX-35-SAMM50
Caption: Click here for additional data file

Genes (11): CCDC47, CD79B, DDX42, FTSJ3, ICAM2, LIMD2, PSMC5, SERPINA1, SMARCD2, STRADA, ZNF266
Column: DataSheet2.DOCX-36-SLC44A2
Caption: Click here for additional data file

Genes (15): DBI, DCPS, HES7, HSPBP1, LTA4H, MOV10, RHOC, RPUSD4, SIRAL1, SNX13, ST3GAL1, ST3GAL4, ST7L, TES, TIRAP
Column: DataSheet2.DOCX-37-TCAM1P
Caption: Click here for additional data file

Genes (12): ARAP1, ATG16L2, CANX, HNRNPH1, MGAT4B, MRNIP, PDE2A, RNF130, RUFY1, ST7L, STARD10, WNT2B
Column: DataSheet2.DOCX-38-ST7L
Caption: Click here for additional data file

Genes (21): ATP13A1, BORCS8, C9orf78, CAPG, CXCL16, CXCL9, FNBP1, GATAD2A, GNLY, KCNB2, LPAR2, MAU2, MEF2B, PHF19, PTGES, RUNDC3A, SQSTM1, TGOLN2, TPST1, YJEFN3, ZNF486
Column: DataSheet2.DOCX-39-SQSTM1
Caption: Click here for additional data file

Genes (14): BTN2A1, BTN2A2, BTN3A1, BTN3A2, CCDC117, KRT80, PEX6, TOR1A, TOR1B, TPST2, TRIM68, TTC28, USP20, XBP1
Column: DataSheet2.DOCX-40-TOR1A
Caption: Click here for additional data file

Genes (14): BTN3A2, GABBR1, H2BC12, H2BC5, H4C12, H4C13, PGBD1, PRRC2A, PRSS16, SLC44A4, TRIM10, TRIM26, TUBB, ZKSCAN4
Column: DataSheet2.DOCX-41-BTN3A2
Caption: Click here for additional data file

Genes (10): DYSF, MCEE, MPHOSPH10, NAGK, ZKSCAN4, ZKSCAN8, ZNF165, ZNF391, ZNF638, ZSCAN16
Column: DataSheet2.DOCX-42-ZKSCAN4
Caption: Click here for additional data file

Paper: PMC9644071
